Paper: PMC6572054
Source: Rummagene, which extracts columns of genes from supplementary tables. Genes are given as human symbols even where the study used another organism, and not in the table's order.

Column: jcm-08-00750.nxml--Gene
Caption: SAMHD1, 4% in RNASEH2A, 2% in RNASEH2C and 2% in ADAR1 (Figure 1 and **Table 2**)  Summary of identified mutationsTREX1RNASEH2ARNASEH2BRNASEH2CSAMHD1ADAR1IFIH1RNASET2
Genes (8): ADAR, IFIH1, RNASEH2A, RNASEH2B, RNASEH2C, RNASET2, SAMHD1, TREX1
